Source: Rummagene, which extracts columns of genes from supplementary tables. Genes are given as human symbols even where the study used another organism, and not in the table's order.

Genes (5): CDK4 GAPDH JAK1 STAT1 TCEAL1
Column: pharmaceuticals-15-01229.nxml--Gene_Name

Paper: PMC9609558
